Gene lists read by software from the paper's tables and supplementary files (Rummagene). Names were converted to human gene symbols, whatever the organism studied; row order is not kept.

Genes (11): HCRT, HCRTR2, IGFBP3, LHX9, NPTX2, NR6A1, PDYN, PLAGL1, QRFP, RFX4, TRIB2
Column: 41467_2019_Article_8774.nxml--Targets_included_in_the_study
Caption: locally but preferably globally. Several studies have aimed to characterize the signature of hypocretin neurons**2**  Overview of the protein targets included in the study and potential targets of interestProteinHCRTPDYNQRFPLHX9RFX4TRIB2HCRTR2Targets not included in the studyNPTX2IGFBP3PLAGL1NR6A1

Paper: PMC6381094
